Paper: PMC7521532
Gene lists read by software from the paper's tables and supplementary files (Rummagene). Names were converted to human gene symbols, whatever the organism studied; row order is not kept.

Column: aging-12-103759-s005..xlsx-DEGs-12h-Supplementary_Dataset_1_Information_of_differentially_expressed_genes_at_12_24_36_48_and_60_hpi
Caption: As shown in **Supplementary Dataset 1**
Genes (482): ABHD14A ABLIM3 ACKR2 ACKR4 ACSL5 ACVR1C ADAMTS15 ADAR ADGRG7 ADGRL4 ADRA1B AGTR1 AJM1 ALDH1A1 ALDOB ALK ALPK1 ALX3 ANGPT1 ANGPTL5 ANKFN1 ANKRD12 ANKRD33B ANKRD34B ANKRD55 ANKRD6 ANKRD9 ANPEP APAF1 APOLD1 AQP3 ARHGAP8 ARL14EPL ART5 ASB12 ASPA ASPG ASPNAT ATF3 ATP10A ATP6V0A2 AVPR1A B2M B3GALT2 B3GNT7 B4GALNT4 BAK1 BBIP1 BCL2A1 BCL2L15 BCO1 BIRC2 BLK BMP4 BSN C1QA C1R C1S C5 CALB2 CALCOCO2 CAPN11 CAPS2 CARD19 CASP7 CAV3 CCDC110 CCDC158 CCDC28A CCDC3 CCK CCKAR CCL19 CD274 CD28 CD36 CD4 CD44 CD7 CD74 CD79B CD83 CD86 CDC25A CDH17 CDH26 CDKN1C CFAP144 CFAP52 CFAP69 CFLAR CGAS CHAF1B CHRNA2 CIITA CILP CILP2 CLDN1 CLDN20 CLEC3B CMPK2 CMTM6 CMTR1 CMTR2 CNP CNTNAP4 COL6A6 COL8A2 COL9A3 COLQ CPA6 CPM CRIP1 CRISPLD2 CRTAM CRYAB CSF3R CXCL8 CXXC4 CYGB CYSLTR2 CYTL1 DACT2 DAW1 DCAF17 DDX60 DENND2D DENND3 DGKB DHRS3 DHX58 DIO3 DLL4 DOK5 DRAM1 DRD1 DTX3L DUSP26 EEF1AKMT4 EFCAB3 EGLN3 EMILIN3 EML6 ENHO EPSTI1 EPYC ERAP1 ERBB3 EXOC3L4 F13A1 FADD FAM43A FBH1 FBXO33 FGF22 FGF4 FGF7 FGFBP3 FHAD1 FMOD FNDC1 FOXA2 FOXO6 FOXS1 FRMD1 FZD7 G0S2 GAB2 GABRA1 GADL1 GALNT16 GCH1 GCNT1 GDNF GDPGP1 GJA5 GLRX GP1BA GPAT2 GPC3 GPER1 GPR160 GPR61 GPR65 GREM1 GSC GSDMA HACD4 HAS2 HCRTR2 HELZ2 HES1 HEYL HGF HHATL HHIP HIC1 HLX HMX3 HOXB13 HPD HSD17B2 HSD17B3 HTR2A HTR2B ICOSLG IFI30 IFIH1 IFITM1 IFITM2 IFITM5 IFNAR2 IGF1 IGSF10 IKBKE IL10 IL12B IL12RB1 IL13RA1 IL15RA IL17RA IL17REL IL18R1 IL23R IL31RA IL6 IL7R INHBB INSM1 IP6K2 IRF1 IRF2 IRF4 IRF6 IRF7 IRF8 ISL2 ITGBL1 KAZN KCNG1 KCNG3 KCNRG KDM4A KHDRBS2 KIF17 KLHDC8B KLHL35 LAMA1 LAMC3 LAMP3 LAT2 LITAF LMCD1 LMO2 LMX1A LNPEP LPL LRP3 LRRC32 LRRC36 LRRC38 LRRC9 LVRN LY86 LYRM9 MAP3K6 MAP3K8 MAPKAPK3 MATCAP1 MC2R MCF2L MCTP1 MEF2B METTL4 MFNG MGP MGST2 MITD1 MIXL1 MKNK1 MMP11 MMRN2 MOV10 MRPL30 MYBPC1 MYH7B MYO5B NAGLU NAMPT NANP NCF1 NDST4 NEUROD1 NFKBIE NFKBIZ NKTR NKX2-5 NLGN1 NLRC5 NMI NOG NOS2 NOXO1 NPY NR4A1 NR4A3 NUB1 NUGGC OBSL1 OGFR OLFML1 OLIG2 ONECUT1 ONECUT2 OPRM1 OPTN ORC1 P2RX7 P3H4 PACRG PANX1 PARP9 PATL2 PCDH12 PCDH8 PDCD1LG2 PFKFB3 PGR PHACTR1 PHF24 PIGY PLA2G1B PLAGL1 PLCL1 PLEKHS1 PLVAP PML PNP PNRC1 POMC POPDC2 PPEF1 PPP1R36 PRDM1 PRICKLE4 PROK2 PRRG4 PSRC1 PTCH2 PTCHD3 PTGFRN PTGS2 PTPRE PXK RAB40B RAD50 RASD1 RBM43 RBP5 REEP6 RFX8 RIGI RILPL2 RMDN3 RNASEL RNF114 RNF135 RNF144B RNF19B RNF208 RP9 RPAIN RSAD2 RXFP3 SAA2 SAMHD1 SASH3 SAT1 SCN4B SCNN1D SDC4 SEMA3C SEMA4B SEMA4D SEMA6C SERPINB1 SERPIND1 SETX SFRP4 SLC13A5 SLC19A2 SLC24A2 SLC25A29 SLC25A30 SLC25A47 SLC25A48 SLC26A7 SLC26A9 SLC35D2 SLC35F3 SLC40A1 SLC4A11 SLC71A2 SLCO2B1 SLCO4C1 SLF2 SMTNL2 SNX3 SOCS1 SOX14 SPATA13 SPP2 STARD3NL STAT1 STING1 STOML1 STX17 SUDS3 SULF2 SUSD3 TAP1 TAP2 TAPBPL TASOR2 TCF15 TCF21 TDRD6 TDRD7 TIMP4 TIPE3 TLR3 TLR7 TMEM106A TMEM140 TMEM163 TMEM51 TMPRSS15 TMPRSS6 TNFAIP2 TNFAIP3 TNFRSF4 TNFRSF8 TNFSF10 TNFSF4 TNFSF8 TNIP2 TNIP3 TNMD TNXB TOR1B TRAF5 TRANK1 TRIM13 TRIM14 TRIM24 TRIM25 TRIM65 TRPC3 TSC22D3 TSHR TSKU TSPEAR TTC3 TTLL10 TUSC1 TUT4 UBA2 UBE2J1 UPP1 USH1C USP18 USP2 USP25 VCAM1 WDFY2 WFDC1 WNT16 WNT2B ZC3H7B ZCCHC2 ZDHHC20 ZNFX1

Column: aging-12-103759-s005..xlsx-DEGs-24h-gene_id
Caption: As shown in **Supplementary Dataset 1**
Genes (1264): A4GALT ABCB9 ABCC9 ABHD3 ABLIM3 ABRA ACBD4 ACBD7 ACKR2 ACKR4 ACOT7 ACSL4 ACSL5 ACSL6 ADAM22 ADAMTS10 ADAMTS15 ADAMTS20 ADAMTSL3 ADAR ADCY5 ADGRA1 ADGRB1 ADIG ADIRF ADORA2B ADRA2A ADRA2C AFF4 AFP AGBL1 AGMAT AGTR1 AIFM3 AJM1 ALB ALDH1A1 ALK ALOX5 ALX3 AMIGO2 ANGPT1 ANGPT2 ANGPT4 ANGPTL4 ANGPTL5 ANKFN1 ANKH ANKRD12 ANKRD28 ANKRD33B ANKRD34B ANKRD55 ANKRD6 ANKRD9 ANKS1B ANO8 ANPEP AOAH AOC2 APAF1 APOB APOBEC1 APOH APOLD1 APRT AQP3 ARC ARFGAP1 ARHGAP20 ARHGAP31 ARHGAP36 ARHGAP42 ARHGAP8 ARHGAP9 ARHGEF38 ARPC1B ARRDC3 ARSB ART5 ASB12 ASB15 ASCL4 ASL ASPA ASPG ASPN ASPNAT ATF3 ATP10A ATP6V0A2 ATP6V1G3 ATXN7 AVPR1A AZIN2 B2M B3GALT2 B3GNT5 B3GNT7 B4GALNT4 B4GALT1 BAIAP2L1 BAK1 BARHL1 BATF3 BCAP29 BCAS4 BCL2A1 BCL2L14 BCL2L15 BCO1 BDKRB2 BEND6 BHLHA15 BID BIN2 BIRC2 BLK BLTP1 BMP2 BMPR1B BOK BORCS6 BRINP3 BRWD1 BTBD3 BTBD6 BTK C1QA C1QC C1QTNF2 C1QTNF7 C1QTNF8 C1R C1S C5 C8B CACFD1 CACNA1G CACNA1I CALB2 CALCOCO2 CALN1 CAMK1D CAMKK1 CAMKK2 CAPN6 CARD19 CARS1 CASD1 CASKIN1 CASP7 CASR CASTOR2 CAV1 CAV2 CAV3 CCDC110 CCDC141 CCDC158 CCDC166 CCDC28A CCDC3 CCDC9B CCK CCKAR CCL19 CCL20 CCN1 CCN3 CCND1 CCSER1 CD226 CD274 CD2AP CD36 CD4 CD44 CD47 CD7 CD83 CD86 CDC20B CDC25A CDC45 CDCP1 CDH17 CDH26 CDHR5 CDK15 CDK17 CDK6 CDKAL1 CDON CDX1 CDYL2 CEBPD CELF2 CELSR1 CENATAC CENPO CENPV CEPT1 CER1 CERS1 CFAP144 CFAP161 CFAP221 CFAP46 CFAP54 CFLAR CGAS CGN CH25H CHAF1B CHCHD5 CHD9 CHN2 CHP1 CHRDL1 CHRNA2 CHST1 CIITA CILP CILP2 CITED2 CITED4 CLDN1 CLEC3B CLIC2 CLIC5 CLSTN2 CLSTN3 CLTRN CMBL CMPK2 CMTM6 CMTR1 CMTR2 CMYA5 CNGA3 CNGA4 CNKSR3 CNMD CNOT9 CNP CNTNAP4 COBLL1 COL13A1 COL19A1 COL24A1 COL25A1 COL28A1 COL6A6 COL8A2 COL9A1 COL9A3 COLQ COMMD8 CPA6 CPAMD8 CPM CPN1 CREB5 CREM CRH CRISPLD1 CRISPLD2 CRTAM CRYBG3 CSF1R CSRP2 CTLA4 CTSS CTTNBP2NL CUBN CXCL8 CYGB CYSLTR2 CYTL1 DAB1 DAB2 DACH1 DACT2 DCX DDA1 DDC DDX60 DENND2C DENND2D DENND3 DENND4A DEUP1 DGKB DGKH DHRS12 DHRS3 DHX58 DIO3 DLL4 DLX4 DNAAF11 DNAH10 DNAH12 DNAI1 DNAJB9 DNAJC12 DNAJC13 DNASE2B DNTT DOCK8 DOK5 DPF3 DPP4 DPT DRAM1 DRAM2 DRC1 DRC12 DRD1 DSEL DSP DTX3L DUOX2 DUSP1 DUSP15 DUSP16 DUSP5 DUSP8 EDN1 EDNRB EFCAB3 EFNB2 EFR3B EGFL7 EGLN3 EHF EHHADH ELAC1 ELAVL2 ELAVL4 ELF3 ELFN1 ELFN2 ELMOD1 ELN ELP6 EMILIN3 EML4 EML6 ENPP2 ENPP6 ENTPD1 EOMES EPAS1 EPB41L4A EPDR1 EPHA2 EPHA7 EPSTI1 ERAP1 ERBB3 ERC2 ERICH3 ERMP1 ERRFI1 ETNPPL ETS2 EVA1C EVI2A EVI2B EXOC3L4 F13A1 F8 FA2H FAAH2 FADD FAIM FAIM2 FAM107B FAM110B FAM120B FAM13C FAM3C FAM43A FAM43B FANCL FAT2 FAT4 FBH1 FBLN2 FBLN5 FBXL22 FBXL7 FBXO33 FBXO44 FGF1 FGF10 FGF18 FGF4 FGF5 FGF7 FGFBP3 FGFR2 FGL1 FHAD1 FHL2 FLRT2 FLT3 FMNL2 FNDC1 FNDC10 FNDC3A FNDC7 FOXA1 FOXA2 FOXC1 FOXC2 FOXD1 FOXE1 FOXF1 FOXG1 FOXP2 FOXS1 FRMD1 FRMD5 FRMPD1 FRMPD4 FST FSTL3 FXYD2 FZD7 G0S2 G3BP1 G6PC1 GAB2 GABRA1 GADD45B GADL1 GAL3ST1 GALNT15 GALNT16 GALNT17 GALNT9 GALR1 GAS2L3 GASK1B GATA3 GATA4 GATA6 GBE1 GCH1 GCNT1 GCNT2 GCNT7 GDF10 GDF2 GDF6 GDNF GEM GFPT2 GFRA2 GFRA4 GFUS GGT5 GHSR GINM1 GJA5 GJB7 GJD2 GJD4 GLI1 GLRX GMPR GNAZ GP1BA GPATCH11 GPC3 GPC4 GPD2 GPER1 GPR137B GPR146 GPR156 GPR160 GPR19 GPR20 GPR27 GPR65 GPRC5B GRB10 GRB14 GREB1 GREM1 GRHL2 GRIN2C GRTP1 GSC GSDMA GSG1L GUCA1B GUCY1A1 GUCY1A2 HACD4 HACE1 HAND1 HAO2 HAPLN1 HAS2 HBEGF HCRTR2 HEBP1 HELB HELZ2 HES4 HEYL HFM1 HGF HHIP HIF1A HIGD1A HIP1R HIVEP3 HMGA1 HMX2 HMX3 HNF4G HPGDS HPSE2 HS6ST2 HSD17B3 HTR2A HTR2B HTR2C HTR4 HTR7 HUNK ICOSLG IFIH1 IFITM1 IFITM2 IFITM5 IFNAR2 IFNG IFT54 IGF1 IGF2 IGFBP4 IGSF10 IGSF5 IGSF6 IKBKE IL10 IL10RA IL12B IL12RB1 IL12RB2 IL13RA1 IL15RA IL17D IL17RA IL17REL IL18R1 IL18RAP IL22RA2 IL23R IL31RA IL33R IL34 IL6 IL7R INHBA INHBB INO80 INSC INSIG2 IP6K2 IP6K3 IQGAP2 IQSEC3 IRF1 IRF2 IRF4 IRF6 IRF7 IRF8 IRS2 IRX2 ISL2 ISLR ISLR2 ITGB6 ITPKA JADE2 JAK2 JAM2 JCHAIN JPH2 JUN KAZN KBTBD11 KCNAB1 KCNG1 KCNG3 KCNH5 KCNIP1 KCNJ15 KCNJ8 KCNK1 KCNK10 KCNK5 KCNQ5 KCNRG KCNS3 KCNT2 KCNV1 KCTD16 KDM1B KDM4A KIAA1958 KIF17 KIF26A KIT KITLG KL KLF4 KLF6 KLHL18 KLHL35 KLHL4 KLHL6 LACTBL1 LAMA1 LAMB3 LAMC3 LAMP3 LEKR1 LEPR LGR5 LHX1 LHX4 LHX8 LIF LITAF LMO1 LMOD2 LMOD3 LMTK2 LMX1A LNPEP LPAR3 LPL LRG1 LRP3 LRRC2 LRRC32 LRRC4C LRRC8B LRRC8C LRRC8D LRRC9 LURAP1L LVRN LY75 LY86 LYAR LYPD6B LYRM9 LYZ MAFA MAFF MAP3K6 MAP3K8 MAP9 MB MC2R MCF2L MCL1 MCTP1 MEI1 MEI4 MEIOB METRNL METTL24 METTL4 MEX3C MFSD2B MGP MGST2 MICALL2 MID1 MID2 MITD1 MKNK1 MLXIPL MMACHC MMEL1 MMP11 MND1 MNX1 MOB3C MORC3 MOV10 MOV10L1 MPV17L MRPL30 MSLN MSTN MTNR1B MUC13 MYADML2 MYBPC1 MYC MYF5 MYH7B MYL4 MYLK MYLK4 MYO16 MYO1F MYO5B MYOC MYOM2 MYOT MYOZ1 NAAA NAB1 NALF1 NAMPT NCF1 NCF4 NCOA7 NDP NDST4 NECAB1 NELL2 NET1 NEU2 NEUROD1 NEUROD6 NFKB1 NFKBIA NFKBID NFKBIZ NGEF NID1 NINJ1 NKAIN1 NKAIN4 NKTR NKX2-1 NKX2-5 NKX3-2 NLGN1 NLRC5 NMB NMI NOG NOS2 NOX3 NOXO1 NPDC1 NPW NPY2R NR1H4 NR2E1 NR4A2 NR4A3 NRG4 NRGN NSUN7 NT5C1A NTF3 NTRK3 NUAK1 NUAK2 NUB1 NUDT12 NUGGC NUP98 NXPH2 ODAD2 OGFR OLFM4 OLFML1 OLIG2 OMD ONECUT3 OPN4 OPRD1 OPRK1 OPRM1 OPTN ORC1 OTUD7A OXCT1 P2RX4 P2RX5 P2RX7 P2RY12 P2RY13 P2RY2 P2RY8 P3H2 PACSIN1 PAH PANX1 PARP9 PATL2 PAWR PAX1 PAX2 PAX5 PCDH17 PCDH8 PCDH9 PCSK6 PDCD1LG2 PDE4B PDGFB PDK4 PDPN PDZRN4 PELI2 PERP PEX5L PFKFB3 PFKP PGF PHACTR1 PHACTR2 PHEX PHF24 PHLDA2 PHOX2B PI15 PIEZO2 PIGY PIK3R6 PIP5K1B PIRT PKDREJ PLA2G4A PLA2G4C PLA2G6 PLAGL1 PLAU PLB1 PLCH1 PLCL1 PLD1 PLD4 PLD5 PLEKHA7 PLEKHS1 PLIN2 PLK3 PLOD1 PLPPR1 PLVAP PLXND1 PML PNRC1 POMC POPDC2 POU2AF1 POU2AF3 PPDPFL PPEF1 PPHLN1 PPP1R3A PRAG1 PRAM1 PRDM1 PRDM14 PRDM16 PRDM8 PRDX1 PRG4 PRICKLE4 PRKAA2 PRKCD PRKG2 PRLHR PROC PROCR PROK2 PRRG4 PSME4 PSTPIP2 PTCHD3 PTGFRN PTGS2 PTK2 PTK2B PTPMT1 PTPN12 PTPN13 PTPN3 PTPRE PTPRQ PTPRT PXK QRFPR RAB21 RAB25 RAB32 RAB37 RAB40B RAB5IF RADX RAG2 RALYL RAP1A RAP1GAP RAPGEF4 RASGEF1A RASGRF2 RASGRP1 RASSF9 RBL1 RBM43 RBM47 RBP5 RBP7 RBPJ RD3 REL RFTN1 RFTN2 RFX8 RGS20 RIBC2 RICTOR RIGI RILP RILPL2 RIOK3 RIPK1 RMDN3 RNF114 RNF135 RNF138 RNF144A RNF144B RNF19A RNF19B RNF208 RNF24 ROPN1L ROR1 RORB RP9 RPAIN RPL34 RPP40 RRAGD RRM2 RSAD2 RTN4R RUBCN RUNX1 RUNX2 RXFP3 RYBP SAA2 SALL3 SAMHD1 SAT1 SATB2 SBK1 SBNO2 SCARB2 SCIN SCNN1D SDC2 SDC4 SDF4 SEC14L5 SEMA3C SEMA4D SEMA5B SENP7 SERINC1 SERPINB1 SERPIND1 SERPINE2 SERPINF2 SERTAD2 SERTAD4 SERTM2 SESN1 SETX SFRP1 SFRP4 SGCZ SGMS1 SH3BP2 SH3D19 SH3GL2 SH3GL3 SH3TC2 SHC4 SHISA3 SHISA5 SHOX SIGLEC15 SIX3 SIX6 SLA SLBP SLC12A1 SLC13A4 SLC13A5 SLC16A12 SLC16A14 SLC16A7 SLC16A9 SLC1A2 SLC22A16 SLC24A5 SLC25A29 SLC25A30 SLC25A47 SLC25A48 SLC26A7 SLC26A9 SLC2A12 SLC35D2 SLC35F2 SLC35F4 SLC38A4 SLC40A1 SLC45A3 SLC46A2 SLC5A12 SLC66A3 SLC6A14 SLC6A15 SLC71A2 SLC8A3 SLC9A2 SLCO2B1 SLCO4A1 SLCO4C1 SLF2 SLX4IP SMC6 SMS SMTNL2 SMYD5 SNORC SNX16 SNX3 SNX6 SOCS1 SORBS3 SOX14 SP7 SPATA13 SPDYA SPINK2 SPNS3 SPON2 SPP1 SPTBN5 SRD5A1 SRD5A2 SRL SRRM4 SSTR3 SSX2IP ST7 ST8SIA2 STAB1 STAC STAC3 STARD3NL STAT1 STAT4 STEAP1 STING1 STMN4 STOML1 STRA6 STUM STX17 STXBP5L SUCNR1 SUDS3 SULF2 SULT6B1 SUSD3 SVEP1 SYK SYNDIG1 SYS1 SYT2 TAFA4 TAL1 TAOK3 TAP1 TAP2 TAPBPL TASOR2 TAX1BP1 TBC1D4 TBX10 TC2N TCF7 TCIM TDRD6 TDRD7 TEK TEN1 TENM4 TENT4A TENT5A TENT5C TENT5D TERB1 TFAP2A TFCP2L1 TFPI2 TG TGFBI THBS1 THEMIS THEMIS2 THSD7A TIFA TIMP4 TIPARP TIPE3 TLDC2 TLK2 TLR2 TLR3 TLR4 TLR5 TMBIM4 TMEM106A TMEM108 TMEM129 TMEM139 TMEM140 TMEM150C TMEM156 TMEM247 TMEM26 TMEM269 TMEM51 TMEM86A TMPRSS15 TMPRSS6 TMTC1 TMTC4 TNC TNFAIP2 TNFAIP3 TNFAIP6 TNFRSF11B TNFRSF18 TNFRSF4 TNFRSF6B TNFRSF8 TNFRSF9 TNFSF10 TNFSF15 TNFSF4 TNFSF8 TNIP2 TNMD TNNI1 TNNT3 TOM1L1 TOR1B TOX2 TOX3 TP53INP1 TP73 TPPP3 TRAF3 TRAF5 TRANK1 TRARG1 TRDMT1 TRIM13 TRIM14 TRIM24 TRIM25 TRIM35 TRIM47 TRIM65 TRIM66 TRIM71 TRNT1 TRPC3 TSC22D3 TSHR TSKU TSPEAR TSPO2 TTC3 TTLL10 TTLL9 TUBGCP5 TULP4 TUT4 TVP23A TYRO3 UBA2 UBA6 UBASH3A UBE2J1 UFD1 UGCG UMODL1 UNC13C UPP1 UROC1 USH1C USP18 USP25 USP9X UXS1 VASH2 VCAM1 VCAN VIT VLDLR VSTM5 VSX1 VTN VWA3B VWA8 VWCE WASF3 WDFY2 WDR25 WEE2 WFDC1 WNT16 WNT2B WNT7B WNT9A WSCD1 XIRP2 YIPF7 ZBTB20 ZC3H12A ZC3H12D ZC3H7B ZCCHC2 ZDHHC20 ZDHHC23 ZFAND2A ZIC3 ZMAT4 ZNF488 ZNF608 ZNF710 ZNF831 ZNFX1

Column: aging-12-103759-s006..xlsx-Positive-Supplementary_Dataset_4_Information_of_apoptosis_related_genes
Caption: 5 genes may regulate apoptosis either in both manners or in an unclear way (**Supplementary Dataset 4**)
Genes (45): APAF1 ARHGEF3 BAK1 BCL2L11 BID CASP2 CASP3 CASP7 CASP8 CASP9 CYCS CYFIP2 DDIT3 DFFB FAS HMGB1 HMGB2 IGFBP3 INHBA JMY LMNA LMNB1 LMNB2 MCF2L MSH2 MSH6 NME3 PARP1 PARP3 PARP4 PIDD1 PLEKHF1 PLEKHG5 RPS27L SIVA1 SORT1 SOX4 SPTAN1 TGFB2 TNFRSF9 TOP2A TP73 TSC22D3 UNC5B ZMAT3

Column: aging-12-103759-s006..xlsx-Negative-gene_name
Caption: 5 genes may regulate apoptosis either in both manners or in an unclear way (**Supplementary Dataset 4**)
Genes (31): ANGPTL4 BCL2 BCL2A1 BCL2L1 BCL6 BIRC2 BIRC5 BNIP3 BRCA1 BRCA2 BTG2 CDH13 CFLAR CITED2 ERCC6 FAIM GADD45A GADD45B GADD45G GLO1 HIPK3 MAP3K14 NOTCH1 PTGS2 PTPN13 RRM2B SOD2 TRAF1 TRAF2 TRIAP1 XIAP

Column: aging-12-103759-s006..xlsx-Both-gene_name
Caption: 5 genes may regulate apoptosis either in both manners or in an unclear way (**Supplementary Dataset 4**)
Genes (5): GADD45A HSPD1 IL6 MYC PRKDC
